Source: Rummagene, which extracts columns of genes from supplementary tables. Genes are given as human symbols even where the study used another organism, and not in the table's order.

Genes (5): LILRA1, LILRA2, LILRB1, LILRB2, LILRB5
Column: pone.0003941.s003.xls-Feuil1-Unnamed_1; pone.0003941.s001.xls-RT-PCR-Unnamed_5
Caption: and inserted into the vector pCDNA3.1/V5-His-TOPO (Invitrogen). Upstream and downstream primers are presented in **Table S3**  (0.02 MB XLS)  Click here for additional data file

Genes (9): LILRA1, LILRA2, LILRA3, LILRA5, LILRB1, LILRB2, LILRB3, LILRB4, LILRB5
Column: pone.0003941.s002.xls-Feuil1-Unnamed_1; pone.0003941.s001.xls-RT-PCR-Unnamed_0; pone.0003941.s001.xls-RACE-Unnamed_0
Caption: in 50 µl of a standard PCR reaction mixture with gene-specific primers described in **Table S2**  (0.02 MB XLS)  Click here for additional data file

Genes (7): LILRA1, LILRA2, LILRA3, LILRA5, LILRB3, LILRB4, LILRB5
Column: pone.0003941.s001.xls-Oligo_RACE-Unnamed_1
Caption: AF483718, AF483717, AY674188 and AY674255. 5′-RACE assays were performed using the LIRs specific primer (**Table S1**)  (0.03 MB XLS)  Click here for additional data file

Paper: PMC2601031
